Paper: PMC10924960 (part 4 of 4)
Gene lists read by software from the paper's tables and supplementary files (Rummagene). Names were converted to human gene symbols, whatever the organism studied; row order is not kept.

Column: 41598_2024_56025_MOESM3_ESM.xlsx-LV_vs_RV_in_pEF-GeneSymbol
Genes (384): AAK1, ABAT, ABCA10, ABCA6, ABCA8, ABCA9, ABTB3, ACE2, ACKR1, ACSS1, ACTA1, ADAM33, ADAMTS7, ADCYAP1R1, ADGRL3, ADH1B, ADH1C, AKAP12, ALDH1A1, ALDH1L1, ALDH6A1, ALDOC, ALPK3, ANGPT1, ANKRD1, ANKRD2, ANKRD34C, ANKRD65, AP3M2, ARAP2, ARHGAP1, ARHGEF6, ART3, ASS1, ATP1A2, ATP2B4, ATP8B1, B4GALT6, BCHE, BDNF, BEX2, BMP7, BMPER, C1QL1, C1R, C1orf105, C3, C5AR1, C7, CACNA1E, CACNA2D1, CADM1, CALD1, CAP2, CAPG, CCND1, CCND2, CDH19, CDHR1, CENPA, CFAP251, CFD, CHD3, CHI3L2, CHL1, CIDEC, CLIC6, CLMP, CNTFR, COL11A2, COL24A1, COL28A1, COL4A3, COL4A4, COL6A6, COL9A3, COMMD8, COQ10B, CPA3, CPVL, CPXM1, CRIM1, CRIP3, CRISPLD2, CRYM, CSRP3, CTNND2, CTXND1, CXCL14, CYB561, CYB5A, CYB5R1, CYP2J2, DAZAP2, DCBLD2, DCLK1, DDAH1, DHCR24, DIAPH1, DIO2, DIRAS3, DKK2, DLK1, DLL1, DMD, DNAAF3, DNAJA4, DOCK5, DPT, DUSP3, ECM2, EDNRA, EGLN3, EMILIN3, ETV1, EXOC6B, F2R, FAIM2, FAM81A, FAM9C, FBLN1, FBLN2, FBXO21, FER1L6, FGF10, FGFR4, FHL1, FHL2, FLNC, FOSB, FST, FSTL3, GAB2, GABBR1, GALNT15, GAS1, GATM, GDA, GFRA1, GLRB, GPC3, GPD1, GPR27, GPT2, GPX3, GRIN2A, GRXCR2, GSTM5, GYS1, HCN2, HCN4, HIPK2, HMGCS2, HSPA2, HSPB3, HSPH1, HUWE1, IBA57, IGDCC4, IGF1R, IGSF10, IL15RA, IL17RD, IMPA2, INPP4B, INSR, IRX6, ITGBL1, JAK2, KCNAB2, KCNJ2, KCNK1, KCNK13, KIF1A, KLHDC3, KLHL32, KLHL34, KLKB1, KPNA4, LACC1, LAD1, LAMB1, LDB2, LEP, LGALSL, LGR6, LMTK2, LNPEP, LPAR1, LPCAT4, LPL, LRP1, LRRC4C, LRRC55, LRTM3, LSMEM1, LTBP2, MAP1B, MAP4, MAPK10, MAPRE2, MARCO, MATN2, MBP, MGST1, MICAL2, MMRN1, MOSPD1, MPP3, MRPL48, MT1X, MTCL1, MXRA7, MYBL1, MYL12A, MYL2, MYOF, MYPN, NCAM2, NCF4, NFATC4, NFXL1, NHSL1, NIBAN1, NPPB, NPR3, NTRK2, NTRK3, NUP188, OLFM1, ORMDL3, OSBPL6, OTOGL, OTUD1, OXCT1, P3H2, PARM1, PARP8, PCDH9, PCDHGA3, PCLO, PCNX4, PCSK2, PDE11A, PDE2A, PDE6A, PDE8B, PDGFRA, PDK3, PDLIM1, PDSS2, PEAK1, PFKFB2, PGAM1, PHACTR3, PHKA1, PLA2G4F, PLCB2, PLCE1, PLCH1, PLIN1, PLVAP, PPP1R1A, PPP1R9A, PRELID2, PRG4, PROS1, PTPN11, PTPN14, PTPRH, PYGM, QPCT, RAB11FIP5, RABGAP1L, RARRES2, RASD1, RBIS, RBM5, RBP4, RET, RGS4, RICTOR, RIMKLA, RNF217, RPS6KA2, RRAS2, RRP12, RYR2, S100B, S1PR3, SAA1, SACS, SAMD12, SAMHD1, SCAMP5, SCARA5, SCN2B, SCN7A, SCUBE3, SDC4, SEC31A, SELENBP1, SERPINA5, SERPINE2, SFRP1, SH3BP2, SH3D19, SIRPA, SLC12A2, SLC1A2, SLC1A5, SLC25A23, SLC2A12, SLC30A3, SLC36A1, SLC36A2, SLC38A4, SLC47A1, SLC7A11, SLC9A9, SLCO2B1, SLIT3, SMTNL2, SNAI3, SNAP91, SORBS1, SORT1, SOSTDC1, SPOCK3, ST3GAL6, ST8SIA2, ST8SIA5, STAM, STAT4, STXBP6, SVIL, SYBU, SYTL5, TANC2, TC2N, TEAD3, TF, TGFBR3, THRSP, THSD4, TKTL1, TMEFF2, TMEM108, TMEM132B, TMEM132C, TMEM164, TMEM255A, TMEM37, TMOD2, TNFAIP2, TNFRSF11B, TNFRSF12A, TPD52L1, TPRG1, TPSAB1, TRARG1, TRHDE, TRIM7, TSC22D2, TSPAN9, TTC9, TYRP1, UCP3, URB1, UST, VCL, VGLL3, VIT, WEE1, WIPF3, WSCD2, XIRP2, XPR1, YPEL2, ZBTB7C, ZMAT3, ZNF106, ZNF462, ZNF703

Column: 41598_2024_56025_MOESM3_ESM.xlsx-LV_vs_RV_in_rEF-GeneID
Genes (158): ABCA6, ABI3BP, ABTB3, ADAMTS5, ADGRL3, ADH1B, ADH1C, AGTR1, AKAP12, AKR1C1, ALDH1A1, ALDH1L1, ALDH1L2, AMOT, ANKRD1, ANKRD2, AOX1, APBB1IP, ATP8B4, BDNF, BMPER, C1QA, C1QB, C1QTNF9, C1R, C1S, C1orf105, C5, C7, CACNA1E, CIDEA, COL15A1, COL28A1, COL4A4, COL6A6, CRYM, CSF1R, CXCL14, CYBRD1, CYP2J2, CYP4B1, DAPK2, DCLK1, DCLK2, DCN, DNAAF3, DOCK11, DPT, EGLN3, EPB41L2, ESR1, EXOC6B, F13A1, FABP4, FAIM2, FBLN1, FBN1, FGF10, FHL1, FMN1, FMO2, FST, GALNT15, GAS1, GGTA1, GPC3, GPD1, GPIHBP1, GPNMB, GPR17, GYS1, HAS2, HCN2, HMCN1, IGSF10, INPP4B, IRF6, JAK2, LGALS12, LILRB5, LOX, LPAR1, LRRN3, LRTM3, LYVE1, MAP4, MAPRE2, MBP, MGST1, MMP16, MMP2, MPEG1, MRC1, MS4A4A, MS4A6A, MT1X, MYBPC1, MYBPHL, MYPN, NCAM2, NEGR1, NFXL1, NINJ2, NPR3, OGDHL, OLFML3, PACS1, PCK1, PDGFRA, PDK3, PFKFB2, PHGDH, PID1, PLCE1, PLCH1, PPFIA4, PRELID2, PTGES, PTGIS, RNF175, ROBO1, SAMHD1, SCARA5, SCN2B, SCN3A, SCN5A, SCUBE3, SERPINA5, SFRP1, SIGLEC1, SLC19A3, SLC47A1, SMYD2, SORCS1, ST8SIA2, ST8SIA5, STAT4, STEAP4, TC2N, TFPI, THRSP, TIMP3, TIMP4, TMEM255A, TMEM37, TMOD2, TPSB2, TRHDE, TSPAN7, TUBA4A, UST, VCL, VEGFD, VIT, WSCD2, XIRP2, XPNPEP2, ZNF385D

Column: 41598_2024_56025_MOESM3_ESM.xlsx-LV_vs_RV_in_rEF-GeneSymbol
Genes (157): ABCA6, ABI3BP, ABTB3, ADAMTS5, ADGRL3, ADH1B, ADH1C, AGTR1, AKAP12, AKR1C1, ALDH1A1, ALDH1L1, ALDH1L2, ANKRD1, ANKRD2, AOX1, APBB1IP, ATP8B4, BDNF, BMPER, C1QA, C1QB, C1QTNF9, C1R, C1S, C1orf105, C5, C7, CACNA1E, CIDEA, COL15A1, COL28A1, COL4A4, COL6A6, CRYM, CSF1R, CXCL14, CYBRD1, CYP2J2, CYP4B1, DAPK2, DCLK1, DCLK2, DCN, DNAAF3, DOCK11, DPT, EGLN3, EPB41L2, ESR1, EXOC6B, F13A1, FABP4, FAIM2, FBLN1, FBN1, FGF10, FHL1, FMN1, FMO2, FST, GALNT15, GAS1, GGTA1, GPC3, GPD1, GPIHBP1, GPNMB, GPR17, GYS1, HAS2, HCN2, HMCN1, IGSF10, INPP4B, IRF6, JAK2, LGALS12, LILRB5, LOX, LPAR1, LRRN3, LRTM3, LYVE1, MAP4, MAPRE2, MBP, MGST1, MMP16, MMP2, MPEG1, MRC1, MS4A4A, MS4A6A, MT1X, MYBPC1, MYBPHL, MYPN, NCAM2, NEGR1, NFXL1, NINJ2, NPR3, OGDHL, OLFML3, PACS1, PCK1, PDGFRA, PDK3, PFKFB2, PHGDH, PID1, PLCE1, PLCH1, PPFIA4, PRELID2, PTGES, PTGIS, RNF175, ROBO1, SAMHD1, SCARA5, SCN2B, SCN3A, SCN5A, SCUBE3, SERPINA5, SFRP1, SIGLEC1, SLC19A3, SLC47A1, SMYD2, SORCS1, ST8SIA2, ST8SIA5, STAT4, STEAP4, TC2N, TFPI, THRSP, TIMP3, TIMP4, TMEM255A, TMEM37, TMOD2, TPSB2, TRHDE, TSPAN7, TUBA4A, UST, VCL, VEGFD, VIT, WSCD2, XIRP2, XPNPEP2, ZNF385D

Column: 41598_2024_56025_MOESM4_ESM.xlsx-Supplement_Table_S3-Unnamed_0
Genes (726): AAK1, ABAT, ABCA10, ABCA6, ABCA8, ABCA9, ABCB1, ABI3BP, ABLIM2, ABTB3, ACE2, ACKR1, ACSS1, ACTA1, ADAM33, ADAMTS5, ADAMTS7, ADAMTSL5, ADCYAP1R1, ADGRL2, ADGRL3, ADH1B, ADH1C, ADIPOQ, AGTPBP1, AGTR1, AJUBA, AKAP12, AKR1C1, AKR1C2, ALDH1A1, ALDH1L1, ALDH1L2, ALDH6A1, ALDOC, ALPK2, ALPK3, AMOT, ANGPT1, ANKRD1, ANKRD2, ANKRD34C, ANKRD65, AOX1, AP3M2, APBA2, APBB1IP, AQP3, ARAP2, ARHGAP1, ARHGEF4, ARHGEF6, ARMH4, ARRB2, ART3, ART4, ART5, ASB18, ASIC1, ASS1, ASTN2, ATP11A, ATP1A2, ATP2B1, ATP2B4, ATP7B, ATP8B1, ATP8B4, AVEN, B4GALT6, BCHE, BDNF, BEX2, BGN, BIRC3, BMP7, BMPER, C1GALT1C1L, C1QA, C1QB, C1QL1, C1QTNF9, C1R, C1RL, C1S, C1orf105, C3, C5, C5AR1, C5orf46, C7, C8orf34, CACNA1E, CACNA2D1, CACNA2D3, CACYBP, CADM1, CALD1, CAP2, CAPG, CARNS1, CCDC136, CCND1, CCND2, CCNG1, CD274, CD5L, CDH13, CDH19, CDHR1, CDHR3, CENPA, CEP192, CFAP251, CFD, CHD3, CHGB, CHI3L2, CHL1, CHRDL1, CIDEA, CIDEC, CIMAP3, CLIC6, CLMP, CLSTN2, CLU, CNNM2, CNTFR, CNTNAP2, COL11A2, COL15A1, COL24A1, COL28A1, COL4A3, COL4A4, COL6A6, COL9A3, COMMD8, COQ10B, COQ8A, CP, CPA3, CPEB4, CPQ, CPVL, CPXM1, CRIM1, CRIP3, CRISPLD2, CRYM, CSF1R, CSGALNACT1, CSRP2, CSRP3, CTNND2, CTTNBP2NL, CTXND1, CXCL14, CYB561, CYB5A, CYB5R1, CYBRD1, CYP2J2, CYP4B1, DAPK1, DAPK2, DAZAP2, DCAF7, DCBLD2, DCLK1, DCLK2, DCN, DDAH1, DDN, DGKB, DHCR24, DIAPH1, DIO2, DIRAS3, DKK2, DLK1, DLL1, DMD, DMKN, DNAAF3, DNAJA4, DNAJC6, DOCK11, DOCK5, DPCD, DPP4, DPT, DUSP3, DYRK1B, E2F5, ECM2, EDIL3, EDNRA, EFEMP1, EFHC2, EGLN3, EGR1, EHBP1L1, EIF2B3, EIF4EBP1, EMC3, EMILIN3, ENAH, EPB41L2, EPHB1, EPHB2, ERBB4, ESR1, ETV1, EXOC6B, F13A1, F2R, F2RL1, F3, FABP4, FAIM2, FAM149A, FAM180A, FAM216B, FAM219B, FAM222A, FAM81A, FAM81B, FAM9C, FARP1, FBLN1, FBLN2, FBN1, FBXL7, FBXO21, FER1L6, FGF10, FGF12, FGF7, FGFR4, FHL1, FHL2, FLNC, FMN1, FMO2, FMO5, FOSB, FST, FSTL3, GAB2, GABBR1, GALNT15, GALNT18, GALNT8, GAREM1, GAS1, GATM, GCNA, GDA, GFPT1, GFRA1, GGTA1, GJC1, GLRB, GNAL, GOLGA7B, GPC3, GPC5, GPD1, GPIHBP1, GPNMB, GPR137C, GPR17, GPR27, GPT2, GPX3, GRAP2, GRB14, GRIN2A, GRIP2, GRXCR2, GSTM5, GYG2, GYS1, H2AJ, H2BC11, H3C6, HAS2, HCN2, HCN4, HEG1, HENMT1, HIPK2, HMCN1, HMGCS2, HSPA2, HSPA4L, HSPB3, HSPH1, HTR4, HUWE1, IBA57, IFT74, IGDCC4, IGF1R, IGSF10, IGSF11, IL15RA, IL17RD, IL20RA, ILDR2, IMPA2, INPP4B, INSR, IRAK3, IRF6, IRX6, ITGA11, ITGA6, ITGB6, ITGBL1, JAK2, JPH2, KBTBD8, KCNA2, KCNAB2, KCNJ2, KCNJ4, KCNK1, KCNK13, KCNN3, KIF18B, KIF1A, KLHDC3, KLHL32, KLHL34, KLK14, KLKB1, KPNA4, LACC1, LAD1, LAMB1, LAMC2, LARP6, LCOR, LDB2, LEP, LEPROTL1, LGALS12, LGALSL, LGMN, LGR6, LILRB5, LMAN1L, LMO4, LMTK2, LNPEP, LOX, LPAR1, LPCAT4, LPL, LRFN5, LRP1, LRRC4C, LRRC55, LRRN3, LRTM3, LSMEM1, LTBP2, LUZP1, LYVE1, MAGI3, MAGIX, MAP1B, MAP4, MAPK10, MAPRE2, MARCHF3, MARCO, MATN2, MB, MBP, MCAM, MCL1, MDFIC, MEGF9, MFGE8, MGST1, MICAL2, MMP16, MMP2, MMRN1, MOSPD1, MPC1, MPEG1, MPP3, MRC1, MRC2, MRPL48, MRPS6, MS4A4A, MS4A6A, MT1X, MTCL1, MTIF3, MXRA7, MYBL1, MYBPC1, MYBPHL, MYH15, MYH6, MYL12A, MYL2, MYO18B, MYOF, MYPN, NAA38, NANOS1, NCAM2, NCF4, NEGR1, NEK11, NFATC4, NFXL1, NHERF1, NHSL1, NIBAN1, NINJ2, NLGN1, NOS1, NPPA, NPPB, NPR3, NQO1, NSUN7, NTRK2, NTRK3, NUDT16, NUDT4, NUP188, NXPH3, NXPH4, OGDHL, OLFM1, OLFML1, OLFML2A, OLFML3, OPN4, ORMDL3, OSBPL6, OTOGL, OTUD1, OXCT1, P2RX6, P3H2, PACS1, PAG1, PARM1, PARP8, PAWR, PCDH9, PCDHGA3, PCID2, PCK1, PCLO, PCNX4, PCSK2, PCSK6, PDCD1LG2, PDE11A, PDE2A, PDE6A, PDE8B, PDGFRA, PDK3, PDLIM1, PDSS2, PEAK1, PFKFB2, PFKFB3, PGAM1, PHACTR3, PHGDH, PHKA1, PID1, PLA2G4F, PLAAT5, PLCB2, PLCE1, PLCH1, PLEKHA2, PLIN1, PLK2, PLTP, PLVAP, PNMA2, PODN, PODXL, POF1B, POPDC1, PPFIA4, PPIL1, PPP1R1A, PPP1R1C, PPP1R9A, PRDX1, PRDX4, PRELID2, PRG4, PRKAR1A, PRKAR1B, PRKCB, PRKCD, PROM1, PROS1, PTDSS1, PTGES, PTGIS, PTPN11, PTPN14, PTPN3, PTPN5, PTPRH, PTPRK, PXN, PYGL, PYGM, PYROXD2, QPCT, RAB11FIP5, RAB3A, RAB3IP, RABGAP1L, RAPGEF4, RARRES1, RARRES2, RASD1, RBIS, RBM5, RBP4, REPS2, RET, RGS4, RHAG, RICTOR, RIIAD1, RIMKLA, RIN3, RNF125, RNF157, RNF175, RNF217, ROBO1, RPL12, RPS6KA2, RRAS2, RRP12, RSPO3, RTN2, RUBCN, RUNX2, RYR2, S100A10, S100B, S1PR3, SAA1, SACS, SAMD12, SAMHD1, SCAMP5, SCARA5, SCD, SCN2B, SCN3A, SCN5A, SCN7A, SCPEP1, SCUBE3, SDC4, SEC31A, SELENBP1, SEMA3G, SEMA5B, SERPINA5, SERPINE2, SFRP1, SGMS2, SH3BP2, SH3D19, SHISA4, SHMT2, SIGLEC1, SIRPA, SLC12A2, SLC15A2, SLC19A3, SLC1A2, SLC1A5, SLC24A3, SLC25A23, SLC25A33, SLC27A6, SLC2A12, SLC2A5, SLC30A2, SLC30A3, SLC36A1, SLC36A2, SLC38A4, SLC38A5, SLC45A3, SLC47A1, SLC6A4, SLC7A11, SLC9A9, SLCO2B1, SLIT3, SLN, SMAD9, SMTNL2, SMYD2, SNAI3, SNAP91, SNCA, SNX24, SNX7, SORBS1, SORCS1, SORL1, SORT1, SOSTDC1, SPHK1, SPINT1, SPOCK3, SRGAP3, ST3GAL6, ST6GALNAC4, ST8SIA2, ST8SIA5, STAM, STARD10, STAT4, STC1, STEAP4, STMN1, STXBP6, STYXL1, SUSD1, SVIL, SYBU, SYNC, SYNDIG1, SYTL5, TANC2, TBC1D9, TC2N, TCTN1, TEAD3, TENT5C, TF, TFPI, TGFBR3, THRSP, THSD4, TIMP3, TIMP4, TIPE3, TKTL1, TMEFF2, TMEM108, TMEM132B, TMEM132C, TMEM164, TMEM255A, TMEM272, TMEM37, TMOD2, TMT1B, TNFAIP2, TNFRSF11B, TNFRSF12A, TNNT3, TP53INP2, TPD52L1, TPRG1, TPSAB1, TPSB2, TRARG1, TRHDE, TRIM7, TSC22D2, TSKU, TSPAN7, TSPAN9, TSPYL1, TTC9, TUBA4A, TYRP1, UBXN10, UCP3, ULK4, URB1, UST, VCL, VEGFC, VEGFD, VGLL3, VIT, VPS8, WEE1, WIPF3, WNT3, WSCD2, XIRP2, XPNPEP2, XPR1, YPEL2, ZBTB7C, ZDHHC9, ZMAT3, ZNF106, ZNF385D, ZNF462, ZNF703, ZNF728
